Gene lists read by software from the paper's tables and supplementary files (Rummagene). Names were converted to human gene symbols, whatever the organism studied; row order is not kept.

Genes (6): HGD ENG B2M APP PHYH ACSM1
Column: metabolites-14-00640.nxml-Table_1-Gene

Genes (16): PAM SOCS3 LDOC1 CTH WNT2 CSRP1 COL14A1 CIART GABRA3 BTG2 SLC13A5 ACMSD RCAN1 OAT ARG1 STEAP4
Column: metabolites-14-00640.nxml-Table_2-Gene

Paper: PMC11596245
